Paper: PMC7900436 (part 1 of 3)
Gene lists read by software from the paper's tables and supplementary files (Rummagene). Names were converted to human gene symbols, whatever the organism studied; row order is not kept.

Column: main.nxml--Known_interaction
Caption: cytotoxicity effect with a joint PN-score (Methods; Table S5). As shown in Tables 1, **2**  Joint PN-score ranking: the top ten repurposed FDA-approved drugs against Coronaviridae virusesJAK1 JAK2JAK3 TYK2MPLF2PTGS2GLP1RSYKGNRH1PGPDPP4
Genes (8): DPP4, F2, GLP1R, GNRH1, MPL, PGP, PTGS2, SYK

Column: mmc2.xlsx-1-CRISPR_screen-Gene; mmc2.xlsx-6-HDGs-CRISPR_HDG
Caption: study, we primarily focused on RNA viruses, especially SARS-CoV-2 and other recently prevalent species (**Table S1**)  Table S1. Compendium of host dependency genes for multiple RNA viruses, Related to Figure 1 (attached dataset)
Genes (1200): A4GALT, AANAT, AAR2, AARD, AARS1, ABCA10, ABCA7, ABHD12, ACBD3, ACBD5, ACE2, ACHE, ACTB, ACTBL2, ACTR2, ACTR3, ACVR1, ADAMTS19, ADAMTS2, ADCK1, ADD3, ADH5, ADH7, AFF4, AFG3L2, AGPS, AHR, AHRR, AKAP11, AKAP6, AKAP7, ALCAM, ALG2, ALG3, ALG5, ALG6, ALG8, AMBRA1, AMN1, ANAPC11, ANGPT2, ANGPTL1, ANKLE2, ANKRD10, ANKRD49, ANKRD62, ANPEP, ANXA13, AP5S1, APOBEC1, APOBEC4, AQP9, ARAF, ARCN1, ARF5, ARFGEF1, ARHGAP4, ARID1A, ARID3A, ARL1, ARL11, ARL8B, ARMC3, ARPC4, ARPIN-AP3S2, ARPP19, ASB4, ASCC2, ASCC3, ASPDH, ASXL1, ASZ1, ATP13A5, ATP2C1, ATP6AP1, ATP6AP2, ATP6V0A1, ATP6V0B, ATP6V0C, ATP6V0D1, ATP6V1A, ATP6V1B2, ATP6V1C1, ATP6V1D, ATP6V1E1, ATP6V1F, ATP6V1G1, ATP6V1H, ATXN7L3, AUP1, AXL, AZI2, B3GALNT1, B3GALT1, B3GALT6, B3GAT1, B3GAT3, B4GALT5, B4GALT7, BAAT, BABAM2, BAMBI, BARX1, BBS12, BCAT2, BCL2L1, BCL6, BECN1, BEND4, BET1, BICC1, BLOC1S1, BMPR1A, BNIP1, BPIFB3, BRAT1, BRD4, BRF2, BRIX1, C11orf87, C15orf40, C19orf25, C1orf174, C2CD4C, C2orf69, CAB39, CABIN1, CALML3, CANT1, CAPS2, CARD10, CARM1, CASC3, CASP12, CASP6, CBFB, CBL, CCDC185, CCDC22, CCDC61, CCDC77, CCDC93, CCL1, CCL25, CCNH, CCNT2, CCR5, CCT4, CCZ1, CCZ1B, CD4, CD81, CDH10, CDH20, CDHR3, CDIPT, CDK1, CDX2, CDX4, CDYL2, CENPO, CENPW, CERCAM, CERS5, CFAP69, CFAP92, CFAP97D1, CHD1, CHD6, CHD7, CHMP6, CHST15, CHST3, CHST4, CHST6, CHSY1, CIC, CILP, CITED2, CLASP2, CLC, CLDN1, CLEC16A, CLK3, CLRN3, CLTC, CLXN, CMAS, CMPK1, CMTR1, CNOT1, CNOT11, CNOT6L, COA6, COASY, COG1, COG2, COG3, COG4, COG5, COG6, COG7, COG8, COLGALT1, COMMD2, COMMD3, COMMD3-BMI1, COMMD4, COPA, COPG1, COPS4, COTL1, COX5A, CR1L, CREBBP, CREBZF, CRHR1, CRIP1, CRNN, CRYM, CSAG1, CSDE1, CSE1L, CSK, CSNK2B, CSTB, CTBP1, CTDP1, CTNNB1, CTSA, CTSL, CUL4A, CUTA, CXADR, CXCL16, CXCR4, CYB5B, CYBC1, CYP4F11, CYP8B1, CYS1, CYSLTR1, DAD1, DAG1, DARS1, DBR1, DCPS, DDAH1, DDIT4L, DDOST, DDX1, DDX3X, DDX51, DEFB108B, DEFB134, DEGS1, DENND11, DERL2, DGCR8, DHODH, DHPS, DHX29, DHX36, DHX40, DIPK2A, DIRAS2, DMC1, DNAH5, DNAI3, DNAJA4, DNAJC22, DNM2, DNMT3A, DOHH, DOLK, DPAGT1, DPF2, DPF3, DPH3, DPH6, DPM1, DPM3, DPYSL2, DRAP1, DUSP23, DYNC1LI1, DYNC1LI2, DYRK1A, ECD, EEF2, EGLN1, EGR1, EIF2AK2, EIF2B4, EIF4B, EIF4E2, EIF4G2, ELAVL1, ELF3, ELOA, EMC1, EMC10, EMC2, EMC3, EMC4, EMC6, EMC7, EMC8, EMID1, EMP1, ENTHD1, ENY2, EP300, EPB41L4A, EPHA6, EPPIN, ERCC3, ERCC8, ERI1, ERO1A, ESX1, ETNK1, ETV3, ETV6, EXOC1, EXOC2, EXOC3, EXOC4, EXOC6, EXOC8, EXT1, EXT2, EXTL3, EYA3, F9, FABP2, FAM120B, FAM131B, FAM185A, FAM187B, FAM20B, FAM221A, FAM229A, FAM241B, FAM25A, FAM47E-STBD1, FAP, FARSA, FASN, FASTKD1, FBXL4, FBXO11, FBXO3, FBXO36, FBXO47, FEM1A, FER, FGFBP1, FGG, FHIT, FIG4, FIRRM, FKBPL, FLAD1, FLVCR1, FOXB1, FOXP4, FURIN, G3BP1, GAB1, GABBR1, GABRB3, GAK, GALE, GALNT7, GALNT9, GAR1, GATA3, GATAD2A, GCNA, GCNT2, GDF1, GDI2, GET4, GFAP, GGPS1, GHDC, GHRH, GIGYF2, GLCE, GLIPR1L1, GLP2R, GLRX, GLYATL1, GNA12, GNE, GNG5, GNPTAB, GNRH1, GOLGB1, GOSR2, GOT1, GP1BB, GPAA1, GPHRA, GPHRB, GPR141, GPRASP3, GPSM1, GPX2, GRAMD1A, GRB2, GRHL3, GRIK2, GRM7, GSE1, GSK3B, GSPT2, GSX2, GTF2F1, GTF2H3, GTF3C5, GTF3C6, GUCA2B, GUSB, GYPB, H2AC21, H2AZ1, HAPSTR1, HAT1, HAUS8, HAX1, HDAC9, HECTD1, HELZ2, HEMK2, HERC2, HERC6, HIGD1B, HIRA, HM13, HMGB1, HMGCS1, HNF1B, HNF4A, HNRNPH3, HOXB9, HOXC6, HPCAL4, HPS3, HS2ST1, HS3ST6, HSCB, HSD17B2, HSFY2, HSPA13, HSPA4, HSPA5, HSPB8, HTR5A, HTRA2, ID3, IER5, IFI27L2, IFI6, IFITM3, IFNAR1, IFNAR2, IGFBP1, IGLL1, IGLL5, IKZF3, IKZF5, IL1RAPL1, ING2, ING4, INTS13, INTS6L, INTS7, IRF2BP1, IRF8, IRF9, ISG15, ITGB1, JAG1, JAGN1, JAK1, JAK2, JMJD6, JTB, JUN, KAZN, KCND1, KCND3, KCNJ4, KCNK1, KCNK18, KCTD11, KDM4A, KDM5C, KDM6A, KEAP1, KIAA1328, KIF4B, KISS1, KLF5, KLHDC3, KMT2D, KRABD2, KRAS, KRIT1, KRT18, KRT23, KRT27, KRT4, KRTAP10-9, KRTAP20-3, KRTAP5-3, KRTCAP2, KSR1, KTN1, KY, LAIR1, LAT, LCE1C, LCMT1, LCOR, LDB1, LDLR, LEPROT, LGALS16, LILRA1, LIMS2, LMBR1L, LMOD2, LNPK, LOC100533997, LPAR4, LPAR5, LRCH2, LRP2, LRRC4C, LRRC70, LRRK1, LUC7L2, LYL1, LYPLA2, LYSET, LYSMD3, LYZL1, LYZL2, M6PR, MAFF, MAFK, MAGEB10, MAGEB6, MAGEC3, MAGT1, MAN2A1, MAP1LC3A, MAP2K4, MAP3K7, MATR3, MBD6, MBTPS1, MBTPS2, MCCC2, MCM3AP, MCRS1, MECP2, MED10, MED12, MED15, MED16, MED22, MED23, MED24, MEN1, MFAP1, MFSD12, MFSD6, MGAT1, MGAT5, MIEF2, MINK1, MLF1, MLF2, MMGT1, MMP11, MNAT1, MOGS, MON2, MORN3, MPDU1, MRPL37, MS4A6A, MSANTD1, MSMO1, MSRB2, MSX1, MT4, MTCH2, MTUS1, MUC15, MVB12A, MVK, MYBL1, MYC, MYD88, MYH9, MYO18A, MYOCD, MYOM2, MYT1L, N4BP2L2, NAA40, NAGPA, NBAS, NCBP2, NCBP3, NCDN, NCOA1, NCOR1, NDFIP2, NDP, NDST1, NECTIN3, NEK11, NELFB, NELFCD, NELFE, NFKB1, NHERF1, NIPA2, NIPAL2, NKAP, NME2, NME9, NMNAT2, NMRK1, NOP2, NPC1, NPC2, NR1H2, NRARP, NRIP1, NRSN1, NSF, NSMCE3, NUDT11, NUDT21, NUP153, NUP188, NUP37, NUP85, NXF1, NXNL1, NXT2, OAF, OAS1, OAZ2, OCEL1, OCLN, OGDHL, OLA1, OR13C4, OR1J1, OR2J2, OR52E2, OR52H1, OSBP, OSBPL8, OSER1, OST4, OSTC, OTUD6B, OTX1, P2RY1, P2RY14, PAAF1, PADI2, PALM2AKAP2, PALS1, PAPSS1, PARD3, PAX7, PAXBP1, PCBD1, PCBP1, PCDH19, PCDHA1, PCDHA10, PCDHA13, PCDHA4, PCDHA7, PCDHA8, PCDHB6, PCDHB7, PCDHGA9, PCDHGB1, PCDHGB6, PCDHGC3, PCDHGC4, PCF11, PCID2, PCNA, PCYT2, PDAP1, PDE6A, PDE6H, PDS5A, PDS5B, PDXDC1, PECAM1, PEMT, PFDN1, PGAM2, PGBD3, PGGT1B, PHC3, PHF12, PHF6, PHIP, PI4KB, PIAS1, PIAS3, PIBF1, PIDD1, PIGM, PIGN, PIGO, PIGP, PIGS, PIGT, PIK3C3, PIK3R3, PIK3R4, PIK3R6, PKD1, PKMYT1, PLA2G10, PLA2G4C, PLAAT3, PLCZ1, PLGRKT, PLIN2, PLLP, PLN, PLSCR1, PMM2, PMVK, PNLDC1, POLE2, POLK, POLR1F, POLR1H, POLR2F, POLR3A, POLR3H, POP7, POPDC3, PPAN-P2RY11, PPFIA3, PPIA, PPP1R12C, PPP1R9A, PPP2CA, PPP2R2A, PPP2R2C, PPP2R5C, PPP2R5D, PPP4R3B, PPY, PRAME, PREB, PRG4, PRICKLE1, PRKCI, PRPF3, PRPF31, PRPF8, PRPH2, PRR15, PRSS37, PRSS56, PSMD4, PSME3, PTAR1, PTCHD3, PTDSS1, PTPN11, PYROXD1, RAB10, RAB14, RAB20, RAB27A, RAB2A, RAB31, RAB42, RAB5A, RAB5C, RAB6A, RAB7A, RAB8A, RAB8B, RABEP1, RABGAP1L, RABGEF1, RABGGTA, RABGGTB, RABL3, RAC1, RAD23B, RAD54L2, RAG2, RALY, RARS2, RASL10A, RBM24, RBMY1B, RBSN, RC3H1, RCBTB1, RCC1, REV1, RFK, RGP1, RHBDD3, RHOA, RHOG, RIC1, RIMKLA, RLF, RMC1, RNASE3, RNASEK, RNF113A, RNF183, RNF216, ROGDI, RPL18A, RPL6, RPLP0, RPN1, RPN2, RPP21, RPS11, RPS25, RPS6KA3, RRAGB, RRAGD, RRBP1, RREB1, RRP12, RTCB, RTN4, RUFY1, RYBP, RYK, S100A10, SAA2-SAA4, SAC3D1, SACM1L, SAFB, SAMD8, SAP130, SAP30, SAP30BP, SAR1A, SART3, SCAP, SCD, SCFD1, SCRT1, SEC13, SEC16A, SEC61A1, SEC61B, SEC62, SEC63, SEL1L, SELENOF, SELENOI, SENP1, SEPTIN10, SERF2, SERP1, SERPINA10, SERPINA7, SERPINB8, SERTAD4, SETD3, SETDB1, SEZ6, SEZ6L, SF3A1, SF3B2, SFMBT2, SFPQ, SFSWAP, SFXN2, SH2D4A, SH3GL2, SH3YL1, SIAH1, SIGLEC1, SIK1, SIN3A, SIPA1L3, SIRT6, SKIC3, SLC16A5, SLC1A6, SLC2A5, SLC30A1, SLC35A1, SLC35A2, SLC35B2, SLC35B3, SLC35B4, SLC35E1, SLC39A7, SLC39A9, SLC43A2, SLC4A4, SLC5A5, SLC6A8, SLC7A7, SLCO1C1, SMAD3, SMAD4, SMAD5, SMAD6, SMARCA4, SMARCB1, SMARCC1, SMARCD2, SMARCE1, SMIM21, SMU1, SND1, SNRNP27, SNRNP40, SNRPD1, SNRPF, SNX11, SNX18, SNX27, SOCS3, SP1, SPACA9, SPANXA2, SPCS1, SPCS3, SPEN, SPG21, SPINT2, SPNS1, SPTSSA, SPTY2D1, SREBF2, SRP14, SRP19, SRP54, SRP9, SRPK1, SRPRB, SRRD, SRRT, SRSF4, SRSF5, SSR1, SSR2, SSR3, ST3GAL4, ST6GAL1, STARD10, STARD13, STAT1, STAT2, STAT3, STAU1, STK11, STK25, STK26, STMN4, STT3A, STT3B, STUB1, STX1A, STX7, SUDS3, SULT1C2, SUMO3, SUMO4, SUPT6H, SUV39H2, SVEP1, SYCE1L, SYMPK, SYS1, SYTL5, TAB2, TADA1, TAF1B, TAF5L, TAF6, TAF6L, TAF7L, TARBP1, TAS2R13, TAS2R14, TAS2R41, TBC1D1, TBC1D20, TBC1D9, TBL1XR1, TBP, TCEA1, TCEA3, TCEAL2, TCF7L2, TDRD9, TECR, TECRL, TENM3, TENT2, TESC, TEX29, TFAP4, TGS1, THAP7, THRB, THRSP, TLR2, TLR4, TLX1, TM6SF1, TM9SF2, TM9SF3, TMED10, TMED2, TMEM106B, TMEM116, TMEM131, TMEM132A, TMEM163, TMEM165, TMEM208, TMEM209, TMEM221, TMEM248, TMEM258, TMEM38A, TMEM41B, TMEM60, TMPRSS11D, TMSB15B, TMX3, TNFAIP3, TNMD, TOE1, TOLLIP, TOM1, TOP1, TOP2A, TOR1AIP2, TOR1B, TOR3A, TP73, TPR, TPRG1, TPSD1, TPST2, TPT1, TRAF3, TRAK1, TRAPPC1, TRAPPC11, TRAPPC3, TRAPPC4, TRAPPC5, TRAPPC8, TRIB1, TRIM23, TRIM26, TRIM28, TRIM29, TRIM50, TRIM8, TRMT5, TRMT6, TRMT61A, TSC1, TSC22D4, TSEN15, TSHZ1, TSLIG3A, TSNAX, TSPY3, TSPY8, TTC27, TTC4, TTC7A, TUBGCP2, TULP2, TULP3, TUSC3, TYK2, UBA6, UBASH3B, UBE2A, UBE2G2, UBE2J1, UBE3D, UBL4A, UBL5, UBXN6, UBXN7, UGDH, UGP2, UGT1A6, UGT2B10, UHRF1, UNC50, UNC79, UQCC3, USE1, USO1, USP17L7, USP18, USP22, USP46, USP54, UVRAG, VAC14, VCY1B, VHL, VMA12, VMA21, VMA22, VMP1, VPS11, VPS13A, VPS13D, VPS16, VPS18, VPS26A, VPS29, VPS33A, VPS35, VPS39, VPS54, VPS8, VRK1, WASHC4, WDR7, WDR73, WDR81, WDR91, WNK4, XKR3, XPO5, XYLT2, YIF1B, YKT6, YRDC, YWHAB, ZBTB6, ZC3H11D, ZC3H12C, ZC3H15, ZDHHC17, ZDHHC5, ZEB1, ZEB2, ZFP36L2, ZFP42, ZFR2, ZFX, ZNF227, ZNF274, ZNF280C, ZNF300, ZNF395, ZNF44, ZNF443, ZNF536, ZNF562, ZNF584, ZNF592, ZNF628, ZNF688, ZNF777, ZNF823, ZNF837, ZNRF2, ZP2, ZSCAN20, ZSCAN26

Column: mmc2.xlsx-2-Gene-trap_screen-Gene; mmc2.xlsx-6-HDGs-Gene-Trap_HDG
Genes (49): ACAT2, ALG5, ALG6, ALG8, ARHGAP23, B3GALNT2, BLOC1S1, BLOC1S2, BRI3, CMAS, COG5, COG7, COG8, CRPPA, CTSB, DAG1, DPM1, DPM3, FIG4, FKRP, FKTN, GNPTAB, LAMP1, LARGE1, LSS, MAN1A1, MAN1B1, MBTPS1, MBTPS2, MPDU1, NPC1, PIKFYVE, POMT1, POMT2, PTAR1, RXYLT1, SCAP, SETDB1, SLC35A1, SLC35A2, SQLE, SREBF2, ST3GAL4, VPS11, VPS16, VPS18, VPS33A, VPS39, VPS41

Column: mmc2.xlsx-3-RNAi_screen-Gene
Genes (1754): AAR2, ABCB10, ABCC10, ABCE1, ABCG5, ABI1, ABLIM1, ABLIM2, ABLIM3, ACAP1, ACAP2, ACKR4, ACOT2, ACOT8, ACRV1, ACSL4, ACSL6, ACSM3, ACTC1, ACTL6B, ACTN2, ACTR2, ACTR3, ACVR1, ACVR1B, ADAM10, ADAM30, ADAMTS1, ADAT1, ADCK5, ADCY1, ADCY4, ADCY6, ADCY7, ADD2, ADGRF1, ADGRG1, ADK, ADRA1D, ADRM1, ADSS1, AEN, AFF2, AFTPH, AGAP2, AGBL5, AGFG2, AGO3, AGPAT2, AHCY, AHSP, AIG1, AIMP1, AK8, AK9, AKAP13, AKAP5, AKAP6, AKAP8L, AKR1C1, AKR1C4, AKT1, AKT2, ALDH1L2, ALDH3A1, ALDH8A1, ALG10, ALPK1, ALPK2, ALPK3, AMHR2, AMIGO1, AMPH, AMT, ANAPC2, ANGPT1, ANKFY1, ANKK1, ANKRD11, ANKRD17, ANKRD23, ANKRD27, ANKRD30A, ANKRD31, ANKRD45, ANKRD53, ANKRD6, ANOS1, ANXA13, AP1B1, AP1M1, AP1M2, AP2A1, AP2A2, AP2B1, AP2M1, AP3D1, AP3S2, AP4E1, APC2, APEX1, APOA2, APOBEC3G, APOE, ARAF, ARCN1, ARF1, ARF6, ARFGEF3, ARFIP2, ARFRP1, ARGLU1, ARHGAP23, ARHGAP32, ARHGAP9, ARL1, ARMCX5, ARPC1A, ARPC1B, ARPC2, ARPC3, ARPC4, ARPC5, ARRB1, ARRB2, ARRDC4, ASAH1, ASAP2, ASCL1, ASNS, ASPA, ASXL2, ATF1, ATG12, ATG14, ATG16L2, ATM, ATOSB, ATP1A2, ATP2A2, ATP2B1, ATP5IF1, ATP6AP1, ATP6AP2, ATP6V0A1, ATP6V0B, ATP6V0C, ATP6V0D1, ATP6V0E1, ATP6V1A, ATP6V1B1, ATP6V1B2, ATP6V1C1, ATP6V1D, ATP6V1E1, ATP6V1F, ATP6V1G1, ATP6V1H, ATRAID, ATXN7L3, AURKB, AXL, B3GALT2, B3GAT1, B3GLCT, B4GALT1, B4GALT2, BAAT, BACE1, BAHD1, BARHL2, BAZ1B, BBC3, BCAP31, BCAR1, BCAT1, BCHE, BCKDHA, BCKDHB, BCL2L1, BCL2L2, BCL9, BEAN1, BECN1, BICC1, BIN1, BMPR1B, BMPR2, BPIFA2, BPIFC, BPTF, BRINP2, BTG2, BUB3, C1D, C2, C4BPA, C6orf136, CA13, CACNA1A, CACNA1G, CACNA2D2, CACNB3, CACNG1, CALCB, CALCOCO2, CALM1, CALM2, CAMK1, CAMK1D, CAMK2B, CAMK2D, CAMK2G, CANX, CAPN13, CAPN2, CAPN3, CAPN6, CARD14, CARNS1, CATSPERG, CAV1, CAV2, CAV3, CBL, CBLB, CBLC, CBLL1, CBX1, CCDC12, CCDC120, CCDC125, CCDC28B, CCDC74B, CCL13, CCL17, CCL26, CCL27, CCL3, CCNC, CCND1, CCNT1, CCT4, CD248, CD3E, CD4, CD58, CD81, CDC123, CDC42, CDC42BPA, CDC42SE1, CDCA3, CDH23, CDH9, CDK10, CDK14, CDK15, CDK18, CDK6, CDKL2, CDKL3, CDKN1B, CDKN2AIP, CDKN2D, CDKN3, CDX2, CEACAM6, CEACAM7, CEBPD, CELF5, CENPF, CES2, CFAP43, CFHR5, CFL1, CGB8, CHD2, CHD4, CHD9, CHDH, CHEK1, CHEK2, CHKA, CHML, CHMP1A, CHMP2A, CHST1, CHST11, CHST12, CHUK, CIB1, CIB2, CIB3, CISH, CITED2, CKAP5, CKMT1B, CKS1B, CKS2, CLCA4, CLCN5, CLDN2, CLDN3, CLEC2B, CLEC4A, CLEC4C, CLEC7A, CLIC1, CLIC4, CLK1, CLK3, CLK4, CLN3, CLOCK, CLSTN3, CLTA, CLTB, CLTC, CLTCL1, CLU, CNGB1, CNKSR1, CNOT3, CNOT9, CNP, CNPY3, CNTN2, CNTN3, COA7, COASY, COBL, COG2, COG3, COG4, COIL, COP1, COPA, COPB1, COPB2, COPE, COPG1, COPZ1, CORO1B, COX16, CPA6, CPN1, CRABP1, CREBBP, CRKL, CRMP1, CRNKL1, CRTC3, CSDC2, CSE1L, CSF2, CSK, CSNK1A1, CSNK1E, CSNK1G1, CSNK1G2, CSNK2A1, CST1, CST3, CST5, CTAG1A, CTDP1, CTDSP1, CTH, CTIF, CTSB, CTSE, CTSF, CUL5, CXADR, CXCL9, CXCR4, CXXC4, CYB5R4, CYLD, CYP24A1, CYP2C9, CYP2J2, CYP4V2, CYP8B1, CYTH3, DAAM1, DAB2, DACT1, DAG1, DAPK1, DAPK3, DAZAP1, DCAF13, DCD, DCK, DCLK1, DCLRE1A, DCLRE1B, DCLRE1C, DCP1A, DCPH1, DCT, DDB1, DDB2, DDOST, DDX10, DDX17, DDX18, DDX28, DDX3X, DDX42, DDX5, DDX52, DDX55, DDX60L, DEFB118, DEFB129, DERL2, DERL3, DGKB, DGKD, DGKE, DGKZ, DHCR24, DHX15, DHX30, DHX40, DHX8, DHX9, DIAPH1, DIMT1, DLK1, DLX2, DLX6, DMC1, DMRT1, DMRTC2, DMXL1, DNAJA1, DNAJB1, DNAJC16, DNAL1, DNM1, DNM2, DNM3, DNPEP, DOCK5, DPF2, DPM1, DPP4, DPYSL2, DQX1, DR1, DSCAML1, DTX3L, DTYMK, DUSP3, DYNC2I2, DYRK1A, DYRK1B, EBF2, EDEM3, EDNRA, EEA1, EEF1A1, EEF1E1, EFCAB11, EFHC2, EFS, EGFR, EGLN3, EIF1AX, EIF2AK1, EIF2AK3, EIF2B4, EIF2S2, EIF2S3, EIF3A, EIF3B, EIF3C, EIF3F, EIF3G, EIF3H, EIF3I, EIF4A3, EIF4E, EIF5A, ELK1, ELMOD1, ELOA, ENTHD1, ENTPD3, EP300, EPAS1, EPHA2, EPHA3, EPHA4, EPHA5, EPHA7, EPM2A, EPN1, EPN2, EPN3, EPO, EPRS1, EPS15, EPS15L1, EPS8, ERBB2, ERBB3, ERC1, ERCC1, ERCC3, ERCC4, ERH, ERN2, ESPN, ESRRA, ETF1, ETHE1, ETNK1, ETV3, EVC, EWSR1, EXOSC3, EXOSC5, EXOSC9, EZR, F13A1, FAM135A, FAM167B, FAM234A, FAM53C, FAM76B, FANCE, FANCG, FASN, FASTKD2, FAU, FBF1, FBH1, FBL, FBN3, FBXL17, FBXL5, FBXO21, FBXO34, FBXW11, FBXW2, FCF1, FCGR2B, FES, FFAR2, FGD6, FGF7, FGFR2, FGFR4, FHL3, FHOD1, FIBCD1, FKBP5, FKBP8, FLII, FLT4, FMO2, FN1, FNTA, FOS, FOXF2, FOXI1, FOXP4, FRMD8, FRS2, FSCN3, FST, FUCA2, FUT4, FXYD2, FXYD3, FYB1, FYN, GAB1, GAB3, GABARAPL2, GABBR1, GAL3ST2, GALK2, GALNT10, GALNT7, GAPVD1, GATD3, GBF1, GCAT, GCG, GCK, GCKR, GCM1, GCNT3, GDPD5, GEM, GFER, GFUS, GIT1, GJB4, GLCCI1, GLYATL1, GMCL1, GMDS, GMEB1, GML, GNAI3, GNG7, GOLGA3, GOLPH3, GON4L, GORASP1, GOSR2, GPC3, GPR149, GRB2, GRIK4, GRK2, GRK6, GRM2, GRTP1, GSC, GSK3A, GSK3B, GSPT1, GSTM4, GTF2E1, GTF2E2, GUCY1B1, GZMA, H1-10, H1-5, H1-8, H2AC6, H2AC8, H2BC3, HAMP, HAP1, HAPLN2, HAS1, HAS2, HCN4, HDGFL2, HECTD3, HECW1, HELZ2, HERC1, HEY2, HEYL, HGD, HGS, HIBCH, HIP1, HIP1R, HK1, HLA-G, HMCN2, HMGA2, HNRNPAB, HNRNPC, HNRNPF, HNRNPH2, HNRNPK, HOXC12, HOXC5, HPS1, HPS4, HPSE, HRAS, HRH4, HSF1, HSFY1, HSP90AA1, HSP90AB1, HSPA1A, HSPA2, HSPA8, HSPA9, HUWE1, HYAL4, ICAM1, IDH1, IDS, IER2, IFIT2, IFIT5, IFITM1, IFNAR1, IFNAR2, IFNGR1, IGF1, IGF2, IGFBP6, IGSF1, IHO1, IKZF4, IL10, IL15RA, IL1A, IL1RAP, IL31RA, IL33, IL4I1, ILKAP, IMP4, INCA1, ING2, INMT, INPP4A, INPP5E, INTS7, IP6K1, IP6K3, IPO9, IQCH, IQGAP2, IQGAP3, IRAK1, IRF2, IRF6, IRF7, IRF9, IST1, ITGA3, ITGA7, ITGB1, ITK, ITPKA, ITPKB, ITPR1, ITSN1, ITSN2, IVNS1ABP, JAK1, JAK3, JAML, JKAMP, JUNB, KALRN, KANSL1, KAT8, KCNG1, KCNH3, KCNIP3, KCNJ12, KCNK4, KCNK6, KCNK9, KDM4A, KDM4D, KDM5C, KDM7A, KHSRP, KIAA0408, KIF15, KIF17, KIF1A, KIF2C, KIF3C, KLF6, KLHDC2, KLHL1, KLK2, KLK3, KLK8, KMT2E, KPNB1, KRT31, KRT4, KRT6C, KRTCAP2, KSR2, LACRT, LAMA5, LAMC3, LAS1L, LATS1, LCP2, LDAH, LDB1, LDB2, LEFTY1, LENEP, LFNG, LGALS3BP, LGR6, LHX1, LHX2, LIG3, LILRA2, LIMA1, LIMK1, LIMS2, LIN7B, LIPG, LMF2, LMNA, LMNTD2, LMTK2, LNP1, LNX2, LONP1, LPIN1, LPL, LPP, LRP1B, LRRC32, LRRC8D, LSM3, LSM5, LSM8, LSR, LTB4R2, LTBP2, LXN, LY6E, LYN, LYPD4, LYSET, LZTR1, LZTS2, MAD2L1, MAEA, MAGEA9, MAGEB10, MAK, MAN2B2, MAP1LC3A, MAP1LC3B, MAP2K1, MAP2K3, MAP2K4, MAP2K5, MAP2K6, MAP2K7, MAP3K10, MAP3K14, MAP3K20, MAP4, MAP4K2, MAP4K5, MAP7, MAPDA, MAPK1, MAPK13, MAPK8IP1, MAPK8IP2, MAPK8IP3, MAPK9, MAPKAPK2, MARCHF3, MARCHF8, MARS2, MAST2, MAT2A, MATN4, MBD6, MBL2, MCAT, MCM7, MCMBP, MDM2, MDN1, MEAK7, MECOM, MED14, MED19, MED28, MED4, MED6, MED7, MEGF8, MESP2, METTL26, MFAP1, MGAT1, MID1IP1, MKNK2, MKRN3, MLH1, MLKL, MLNR, MMADHC, MND1, MOCS3, MOS, MPG, MPHOSPH6, MRE11, MRPS25, MSL1, MSRA, MST1R, MT2A, MTFR2, MTREX, MTSS1, MUS81, MUTYH, MVD, MXD4, MYBL1, MYBL2, MYC, MYLIP, MYO10, MYO3A, MYO3B, MYOF, MYOT, MYOZ1, N4BP1, NAAA, NAB1, NAGA, NAIP, NAP1L4, NAPA, NAPG, NBEA, NCAM2, NCOA6, NCOR2, NCR3LG1, NDFIP1, NDST1, NDST2, NDUFB7, NDUFS3, NDUFV3, NECTIN4, NEDD4, NEDD4L, NEIL2, NEIL3, NEK10, NEK4, NF2, NFATC2, NFE2L1, NFIL3, NFKB1, NFKBIA, NFKBIE, NHERF2, NIPA2, NIPSNAP2, NIPSNAP3B, NKD1, NLRP14, NMT1, NOCT, NOD1, NOL12, NOL6, NOM1, NOP2, NOP56, NOP58, NOS3, NOX1, NOX5, NPR1, NPS, NR2F1, NR4A1, NR4A2, NRL, NSF, NSFL1C, NT5C, NTHL1, NTRK3, NTSR1, NUAK1, NUAK2, NUDT1, NUF2, NUMBL, NUP107, NUP133, NUP153, NUP155, NUP160, NUP205, NUP214, NUP43, NUP58, NUP85, NUP98, NUTM2G, NXF1, NXF2, NXF3, NXT2, OAS1, ODF2, OGDH, OGG1, OPTC, OR2B2, OR51Q1, OR5A2, OR5M9, OR6K3, OR8K1, ORM1, ORMDL1, OSBPL2, OSCAR, OSER1, OTC, OTOP1, OTUB1, OTUB2, OTUD5, OXSR1, P2RY12, PACSIN1, PACSIN3, PAFAH1B2, PAFAH2, PAGE5, PAICS, PAK1, PANK1, PARP1, PAX5, PBRM1, PCDHA9, PCDHB12, PCDHB13, PCDHB14, PCDHB5, PCDHB8, PCDHGA10, PCDHGA11, PCDHGA9, PCF11, PCP2, PCP4, PCSK5, PCYOX1, PDCD6IP, PDE3B, PDGFA, PDGFRA, PDIA2, PDIA6, PDIK1L, PDK3, PDZD7, PELI1, PELP1, PEPD, PFKM, PGAP1, PGD, PGLYRP3, PHC3, PHF12, PHF3, PHKA1, PI4K2A, PI4KA, PI4KB, PIAS2, PICALM, PIGH, PIGK, PIGY, PIK3C2A, PIK3C2G, PIK3CD, PIK3CG, PIK3R2, PIK3R3, PIK3R4, PINX1, PIP4K2B, PIP4K2C, PIP5K1A, PIP5K1C, PITPNM2, PIWIL3, PKD2, PKD2L2, PKIB, PKIG, PKN3, PLA2G2F, PLA2G4D, PLAAT2, PLAT, PLCB1, PLCB3, PLCD3, PLCH2, PLCL2, PLEKHA1, PLEKHA4, PLK3, PLK4, PLPPR1, PLVAP, PM20D1, PMPCB, PMS1, PNMA1, PNMT, POC1A, POC1B, POLB, POLD2, POLD3, POLE, POLH, POLI, POLL, POLR1G, POLR1H, POLR2A, POLR2H, POLR2K, POLR2L, POLR3A, POLR3F, POMK, POMZP3, POU3F2, PPA2, PPARA, PPIB, PPP1R12B, PPP1R14A, PPP1R14D, PPP1R15B, PPP1R3B, PPP1R8, PPP2R2A, PPP2R2B, PPP2R5A, PPP3CB, PPP4R1, PPP6R3, PRAF2, PRDM14, PRDM2, PRDM5, PRDM7, PRDX1, PRH1, PRKCA, PRKCD, PRKCH, PROM1, PROX1, PRPF8, PRRC2A, PRSS35, PSCA, PSMA1, PSMA5, PSMB4, PSMB9, PSMC4, PSMD1, PSMD14, PSMD3, PSMF1, PSORS1C2, PTAFR, PTGES, PTGES2, PTGS2, PTK2B, PTK7, PTPN11, PTPN18, PTPN2, PTPN6, PTPRF, PTPRG, PTPRN, PTPRU, PTS, PURA, PUSL1, PVALB, PVR, PWP1, PWP2, PXN, QPCT, RAB10, RAB11A, RAB11B, RAB11FIP5, RAB17, RAB1A, RAB1B, RAB28, RAB29, RAB2A, RAB33B, RAB34, RAB3A, RAB3B, RAB3C, RAB3D, RAB40B, RAB4A, RAB4B, RAB5A, RAB5B, RAB5C, RAB6A, RAB6B, RAB6C, RAB7A, RAB7B, RAB8A, RAB8B, RAB9A, RABEPK, RABGEF1, RAC1, RAD21, RAD50, RAD51, RAD51C, RAD51D, RAD52, RALA, RAN, RANBP2, RAP1B, RAPGEF1, RASGRF1, RASGRP2, RASSF1, RBBP6, RBBP8, RBCK1, RBFA, RBM20, RBM22, RBM3, RBM5, RBM8A, RBPMS, RCN3, RCVRN, RECQL4, RELA, REM1, REN, REV3L, RFWD3, RGP1, RGPD5, RGPD8, RGS11, RGS16, RGS6, RHOA, RIC1, RIC8B, RIMS4, RIOK3, RLBP1, RMND1, RNASE4, RNASEK, RNASEL, RNF123, RNF144B, RNF152, RNF170, RNF26, RNF32, RNF44, RNGTT, RNPEPL1, ROCK1, ROCK2, RORB, RP2, RPA2, RPGRIP1, RPL10A, RPL13A, RPL15, RPL18, RPL19, RPL23, RPL26, RPL27A, RPL3, RPL31, RPL34, RPL35, RPL36, RPL4, RPL5, RPL6, RPL7, RPL7A, RPN2, RPP14, RPS10, RPS11, RPS12, RPS13, RPS14, RPS15, RPS15A, RPS16, RPS17, RPS19, RPS20, RPS23, RPS24, RPS26, RPS27, RPS27A, RPS28, RPS29, RPS3, RPS3A, RPS4X, RPS5, RPS6, RPS6KA4, RPS6KL1, RPS7, RPS8, RPSA, RPTN, RRAD, RRAGD, RRP1B, RSKR, RSL1D1, RSPO3, RSRC2, RSU1, RTBDN, RTEL1, RTP4, RUNDC3A, RUSC2, RUVBL2, S100A8, SAFB, SAMHD1, SAP130, SAP18, SAR1A, SAV1, SCAF4, SCFD1, SCG5, SCGB1C1, SCIN, SCN8A, SCPEP1, SCRN2, SCRT1, SDC4, SEC13, SEC23B, SEC61A2, SEC61G, SELENOI, SELPLG, SEMA7A, SEPTIN4, SEPTIN5, SERBP1, SERPINA1, SERPINB2, SETDB1, SF3A1, SF3B1, SF3B6, SFPQ, SFXN2, SGK2, SGK3, SH2B3, SH3GL2, SH3GLB1, SH3GLB2, SH3TC2, SHC1, SHC2, SHD, SHISA5, SHLD2, SIGMAR1, SIK3, SIN3B, SINHCAF, SIRPA, SIRT2, SIVA1, SKP1, SLC1A3, SLC20A1, SLC27A2, SLC30A9, SLC34A2, SLC35E2B, SLC36A2, SLC39A11, SLC46A1, SLC60A2, SLC66A2, SLC7A4, SLC7A5, SLC9A3, SLCO5A1, SLITRK6, SMAD3, SMAD5, SMAD7, SMC6, SMIM29, SMOC1, SMURF2, SNAP91, SNRNP70, SNRPB, SNRPD3, SNRPF, SNTB2, SNU13, SNW1, SNX1, SNX14, SNX2, SNX4, SORL1, SORT1, SOX13, SOX7, SP100, SP110, SP6, SPANXB1, SPAST, SPATA13, SPATA31G1, SPATS2, SPCS1, SPCS2, SPCS3, SPDL1, SPDYA, SPOCK2, SPRY1, SPTAN1, SPTBN1, SPX, SRCAP, SRD5A1, SREBF2, SRRM2, SRSF11, SRSF6, SRSF7, SSX2IP, ST14, ST3GAL2, ST6GAL1, ST8SIA1, STAB1, STAC2, STARD3NL, STARD5, STARD7, STAT1, STAT2, STAU1, STK24, STK25, STK3, STK31, STK32B, STK33, STK38, STK39, STKLD1, STT3A, STX5, STXBP2, STYK1, SULF2, SULT1C4, SULT1E1, SUMO2, SUPT16H, SUPT6H, SYMPK, SYNJ1, SYNJ2, SYNJ2BP, SYNPO2, SYT1, SYT2, SYT8, SYVN1, TAB2, TACC3, TAF4, TAF5, TAFA5, TAOK1, TAOK3, TARBP1, TAS2R1, TAS2R10, TAS2R5, TBC1D1, TBCD, TBK1, TBL3, TCF25, TCF7L1, TCP1, TCTA, TDRD1, TDRD10, TDRD3, TEAD1, TEAD3, TEC, TECR, TECTB, TEK, TENT4A, TENT4B, TES, TESK1, TESK2, TFAP2A, TFAP2C, TFB2M, TFR2, TGFB1I1, TGFBR1, TGM1, TGS1, THAP11, THAP7, THNSL1, THOC2, TIAM2, TIFA, TIMM8A, TINF2, TK2, TLK1, TLR1, TLR10, TLR4, TLR6, TM7SF3, TM9SF2, TM9SF4, TMBIM1, TMCO5A, TMED2, TMEM132C, TMEM132D, TMEM164, TMEM17, TMEM186, TMEM95, TMF1, TMPRSS11B, TNC, TNFRSF10A, TNFRSF10D, TNFSF13B, TNIK, TNIP3, TNNC2, TNP1, TNPO2, TNPO3, TNS4, TOMM70, TONSL, TOP2A, TOPORS, TOR2A, TP53I3, TPSAB1, TRAK1, TRAPPC1, TRAPPC8, TRDMT1, TREX2, TRHDE, TRIM11, TRIM21, TRIM27, TRIM55, TRIM59, TRIM62, TRIM63, TRMT44, TROAP, TRPM3, TRPM6, TRPV2, TSC22D1, TSG101, TSHZ1, TTC33, TTC5, TTC9, TTI1, TTK, TUBA1A, TUBA1B, TUBA1C, TUBAL3, TUBB4A, TWNK, TXNL4A, TYK2, UBA3, UBASH3A, UBC, UBE2A, UBE2E1, UBE2E3, UBE2I, UBE2J1, UBE2W, UBE3A, UBQLN4, UBXN10, UCHL3, UCK2, UFD1, UGP2, UHMK1, UIMC1, ULBP1, ULBP2, UMPS, UNG, UPK3A, UPK3B, USP11, USP16, USP26, USP4, USP45, USP46, USP6, UTP11, UTP6, VAMP1, VAMP2, VAPA, VAPB, VARS1, VAV2, VCP, VDAC3, VMP1, VPS11, VPS16, VPS33A, VPS36, VPS4A, VPS4B, VPS53, VTA1, VWA1, WAS, WASF1, WASF2, WASF3, WDR18, WDR20, WDR26, WDR37, WDR46, WDR7, WDR77, WFDC1, WFDC13, WNK1, WNT1, WTAP, XAB2, XCR1, XKR4, XPNPEP1, XPO1, XPO5, XRCC1, XYLB, YAP1, YARS1, YEATS4, YES1, ZAP70, ZBTB2, ZBTB43, ZBTB6, ZC3H15, ZDHHC3, ZFYVE26, ZIC1, ZKSCAN1, ZMAT4, ZMIZ1, ZNF154, ZNF214, ZNF224, ZNF277, ZNF300, ZNF322, ZNF354A, ZNF366, ZNF445, ZNF446, ZNF469, ZNF512B, ZNF518A, ZNF534, ZNF550, ZNF582, ZNF587, ZNF608, ZNF678, ZNF75D, ZNF785, ZNF8, ZNF81, ZRANB1, ZSCAN16

Column: mmc2.xlsx-4-Individual_studies-Gene
Genes (17): ACE2, ANPEP, CD9, CEACAM5, CTSL, DDX5, DPP4, EZR, FURIN, HAT1, HSPG2, PLA2G4A, PPIA, SIRT1, TMPRSS11A, TMPRSS11D, TMPRSS2
